Source: Rummagene, which extracts columns of genes from supplementary tables. Genes are given as human symbols even where the study used another organism, and not in the table's order.

Genes (7): DBH, EGR1, PAH, PNMT, RPL29, SP1, TH
Column: OMCL2020-5751768.nxml--Gene_target

Paper: PMC7149440
